Paper: PMC12485130
Source: Rummagene, which extracts columns of genes from supplementary tables. Genes are given as human symbols even where the study used another organism, and not in the table's order.

Column: 41598_2025_Article_98194.nxml-Table_2-id
Genes (13): CXCL14, CXCL9, GIMAP7, JCHAIN, KRT14, KRT15, KRT17, LAMB3, LTF, PIGR, S100B, SAA1, SFRP1
